Paper: PMC13185549
Source: Rummagene, which extracts columns of genes from supplementary tables. Genes are given as human symbols even where the study used another organism, and not in the table's order.

Column: jvi.00264-26-s0002.xlsx-Compiled-Unnamed_3
Genes (32): FGFRL1, COL7A1, MYO10, PRKX, CX3CL1, SMAD7, PDLIM1, CLSTN2, BCL2, KITLG, ADAM23, CXCR3, HES1, EMB, NRARP, CDH24, SDC4, NTN1, ITGA4, ARVCF, SYK, ATP1B2, SDC1, CNN3, FERMT2, SDC3, ANXA1, CEL, ACKR3, LAMA1, CLDN18, TNFRSF18

Column: jvi.00264-26-s0002.xlsx-Compiled-Unnamed_5
Genes (33): SPATC1L, ANXA1, CGN, ADD3, TAX1BP3, IQSEC3, AKR1C1, BCL2, AFAP1, PDGFA, RINL, FERMT2, VASH1, YES1, SMTN, FHOD3, TNNI2, CDC42EP4, SAMD14, COTL1, MYO10, ACTR3B, PDGFB, ONECUT2, PHPT1, ARHGEF6, DBN1, S100A4, CX3CL1, CNN3, ADD2, PDLIM1, ITGA4

Column: jvi.00264-26-s0002.xlsx-Compiled-Unnamed_7
Genes (40): PDLIM1, KITLG, FOXO4, STAT3, SDC3, INSM1, ANXA1, SDC4, P2RY1, ITGA4, XCL1, SCARB1, TNFRSF14, HES1, TUBB2B, ADD2, CX3CL1, LGALS3, ZSWIM6, SOX8, PRKX, ATP1B2, TBX21, ACKR3, CXCR3, TNFRSF18, PTPN22, PDGFB, SDC1, LAMA1, BCL2, PDGFA, WNT11, GYPC, YES1, CLDN18, LMO4, STRIP2, ONECUT2, NTN1
